Gene lists read by software from the paper's tables and supplementary files (Rummagene). Names were converted to human gene symbols, whatever the organism studied; row order is not kept.

Genes (25): ALKBH3 ABTB3 CELF2 CAST CIBAR2 CCNJL ANKS1B RIMBP2 ITM2C ADGRE3 PARD3 UST PLAT MBNL3 F13A1 SLC17A5 NDFIP1 ALPK2 SLC6A2 MCUB DKK4 SLC24A3 XYLT1 TIAM2 PDE10A
Column: v1.xml-Table_1-Predicted_interaction

Genes (10): BANK1 SLC39A10 FOXK2 EBF1 CYSLTR1 DIAPH3 CACUL1 SCN8A CBR4 BLK
Column: v1.xml-Table_2-DEG

Genes (503): TUBA1C FAM117B CXCL5 PRDM9 SCN8A FFAR4 FAM240A AHRR SPMIP3 CLMN KANK1 SPRY1 PLAAT3 SHLD1 FOLR2 RALA MDH2 TRANK1 DHX33 SYNPO GNAT3 DIP2C COLEC12 PDE7B WDFY3 IL17A ARHGAP24 ZMAT1 RRAGD FAM167A AKR1A1 SQOR ADPRH EWSR1 TNFRSF13B GCNT3 CATSPERB RABEP2 SPP1 HADH ENDOV SUSD3 MGAT3 QTRT2 FOXK2 PDE4C CAMSAP3 CLEC16A RIPOR2 ARHGEF26 RALGPS2 GSTM3 RAB31 MSR1 DAP3 SYT17 PHLDA1 MFSD6L ZNF710 TGFBR1 IL17F KLHL4 CCDC18 PLIN2 SLC34A2 TMEM222 INAVA COL23A1 AP3S2 INTS12 IQGAP3 AIG1 AFF2 KIF7 GAB2 KREMEN1 ILDR1 LRRC1 ODF1 ATP2A3 SPIC TSNARE1 FAM107B COX17 FFAR2 BUB1 GNG4 CHRNA6 KLRG2 PTPRG RAB20 TEX261 PLEKHA6 TNFAIP6 CEP68 VAV2 FOCAD PSPH GCAT LNP1 MGMT CENPC FCRLA EBF3 HGF SEC31B OSBPL9 BTLA ZNF800 MRC1 SMARCA2 SLC6A12 UVRAG CD274 FAP CFAP161 MSLN RFX4 PALM2AKAP2 ZNF572 TRIP12 SPATA19 OPHN1 RIOX1 SIRPB1 ITPR2 GYS1 DNAJC12 PGBD5 PARD3B SH3BP5L FCRL5 SLC16A7 SMC6 SYNDIG1L A4GALT HYOU1 RGS9 CACTIN EML3 ISCU SEMA3A FAM184A CAT KCTD17 FAM180A KCNK9 PAPOLG SFT2D2 IFNG PPM1L ALCAM NTAN1 HHLA2 TNFSF11 LPIN1 TBC1D4 INO80 MAPK1IP1L CD101 SARAF CAMTA1 KRT77 KRT79 CLDN20 CARMIL1 GPNMB ITGA1 MDFIC2 IDO2 GCM2 EBF4 ACVRL1 LARS1 MX2 NPHP4 UNC80 KLHL3 POU2AF1 PLXDC1 ABHD11 LAPTM4A ABTB3 LARGE1 AKAP6 GIN1 AREG ALPK2 SPTLC3 MAMLD1 ARHGAP5 L3MBTL3 ADGRG6 EIF2AK3 DDAH1 TUBA1A RIMBP2 FABP6 KLHL23 SMARCC1 SLC35C1 HSPBAP1 ALDH1A1 PIMREG TMTC2 MPDZ ACTR2 EFCAB3 FBXO8 CDKN1C TTC8 FLVCR2 ATP6V1B1 SESN1 FABP4 IL36R MTURN DNMT3A CCNB3 KLHL33 WDR41 SNX13 RNF182 PKD2 SIK2 SLAMF1 GFRA1 CELF6 COQ8A SLC2A1 LY86 UNC5B KIAA1549 PAFAH1B1 PEX5L SDS PTPRE TGFA TTC28 FCGR3A CYSLTR1 HERC3 NSMCE2 MSH6 SMPD3 AADACL3 S1PR3 CAMK2N1 DKK3 VOPP1 MTDH LRRN2 ADAM19 WDR37 RIGI SCGB1A1 ABCA10 PDGFD MTHFD1L ODC1 FCHO2 TNIK MYCBP2 ACTA2 FAF1 SNX14 SLC1A3 STRN NR4A2 LRCOL1 OGA EPO DOCK5 CCDC186 RFWD3 PSD3 F13A1 PDE4D PCED1B SCAF8 RADX RORA SLC2A3 MUC13 KIRREL3 KLHL13 CEBPD OSGIN2 BIRC3 SEL1L3 SAMD9 CAMK1G IQSEC2 ZHX2 CHCT1 RIF1 TSPAN12 CSF2 CDCA2 KRT78 AGPS ART3 PPP1R3C FABP3 PDIA6 XKR8 IL18 CHST2 SELP MCTP2 ZNF75D SNX24 RAB21 MAPRE2 DHX35 PRR5L PICALM PARM1 PLEKHA8 DGKH CACNA1I CYP26B1 GCK DRC11 VIPR1 CLNK TOP2A KPNA2 BLM TMEM126A PMCH AHR SLC28A3 IGSF3 GCSAM TUBA1B GXYLT2 CRYBA4 SOX18 TTC19 DTHD1 CENPE AP3M2 DLG2 TEK ST8SIA3 SOX5 PROKR1 DCLK3 GPAM CCN2 PRDM6 MKX RNF144A LYST CCNB2 SLC39A10 SLC35E1 ABCB11 BLK SEC22B MAOB FGFR2 INSM1 PARP12 UCMA H1-0 ST3GAL3 SPMIP7 NDNF EBF1 LRBA CYP27A1 FANCD2OS FYB1 MAP3K7 XG HDC TRIM7 DPY19L3 SPAG1 ADAMTS3 MARCHF8 LMTK2 B3GALT5 DOC2B ENPP1 PHTF1 PTK2B PRLR PYROXD2 RHOV SLA USP12 LPAR3 CEP112 VWA5A LRRN3 TOX TOP3A GARIN1B STK26 TP63 MAP4K1 NPAS3 FILIP1 TFEC UBC HYPK CD48 RRM2 RAB3C LNPEP BATF2 SPOP KLF6 AIRIM P2RX5 RASEF RNF43 KLF9 RPTOR GSTM1 CDON CRYZ CELF4 PCNX1 GJA5 CFHR5 GTF2A1 POLR2K KCNAB1 MLF1 LGALS12 CREG1 OTUD1 TSN RRP8 PARVA CSF3R CALU GPI NAIP ZC3H6 SCYL3 HERC1 ALAS1 BCAR3 PRDM1 SERPINI1 ATRNL1 KANK4 TBC1D10A HACD4 DHX9 SLC16A6 BCL11A SCFD2 MYRIP CDH5 HTR1F CXCL16 E2F2 STT3B TBC1D16 CHMP3 IKZF3 TRIM10 SKIC3 SLC25A25 CNTFR PRKN OR52B2 TIFAB NR1I3 FAM174A CELF2 PHF11 TEKT3 CCNG1 CACNB2 PDGFA ADCY8 TFCP2L1 CSGALNACT1 FUT9 BICD1 LRGUK INSIG2 MAT2B CACNA1B ST8SIA1 MMP13 DNAAF4 HPCAL4 FCRL1 EHD3 CHST12 BANK1 EEA1 IL15 IL21R MAP7
Column: 40104_2026_1500_MOESM4_ESM.xlsx-Sa_vs_Neg-Gene_id

Genes (445): BLK PTHLH PPFIA4 CFAP74 LRRC36 GCSAM ADAMTS3 SLC38A11 PSD3 KANK4 FLVCR2 ATG3 MSLN DEFB1 ST18 GLUL RORA ALPK2 TICAM2 HSPBAP1 SERPINI1 RHBDL3 HDC PDE4C DMBX1 NEU3 P2RX5 GCK FSTL4 AHNAK2 MX2 TEK SELP FUT9 CSN2 MYO16 ALAS1 ROR2 TMEM126A DTX1 GSTM3 AEBP1 CYP2S1 DEPTOR TRPV6 CLDN8 GBP6 AMFR MAST4 SPMIP7 SLC39A10 DCLK3 IL21 SNX14 KRT79 ABTB1 SLC40A1 PPARGC1A CLDN20 RRAD DMP1 RALGPS2 MTHFD1L SLC35C1 IL17F VAV2 TGFBI CBFA2T3 BICD1 AFF2 CACNA1I MUC13 ABTB3 PALM2AKAP2 STK26 ZMAT1 LRRN2 MS4A1 ATRNL1 RGS18 CACTIN WDR49 DRC11 REEP6 GARIN1B EPB41L4B RNF182 CRYAB GADD45G POU2AF1 LVRN PDPN SLC6A12 EEA1 IL24 TRIM2 IKZF3 NOSTRIN P2RY10 SDC2 SCFD2 ARHGAP24 LRRN3 PGBD5 ILDR1 IGF1 E2F2 RASEF CSTF2 ITGB1BP1 FFAR4 TFEC GAD2 SLC52A3 IDO2 TPD52L1 GSTM1 IQCB1 FABP3 CD207 MFSD6L SKIC3 RNF187 CAT TMEM40 ADCY8 ADAM19 KRT77 ADPRH SOX5 MYBPC2 KLHL23 CD274 POU2F2 PARD3B CLEC4E F13A1 ARHGEF3 ID4 DGKI LNPEP H1-0 COL3A1 ADGRG6 F2RL1 CLNK CD74 GPR141 AQP9 AHRR PYROXD2 KAZALD1 RGS9 SNX24 LYST LGALSL ORC6 KRT78 SEC22B VIPR1 LAG3 CRYBA4 ADAMTS1 SCAF8 PLXDC1 FCGR3A FAP ITGA1 NDNF IFNG CA8 BLM DKK3 SEL1L3 EBF1 PLA2G5 CDC14B PPP1R3C HES2 SLC25A25 BBS12 VWA5A SLC1A3 ANPEP ITGA7 LPIN1 IL21R FAM240A A4GALT PREP S1PR3 SLC7A4 SHROOM2 PCDH8 CALHM6 TMEM150C ZNF608 ZHX2 ABCA10 RIOX1 UNC5B FAIM CDON KCNN1 FCMR PCNX1 ZNF75D CFAP161 MYL2 ZNF18 PRX ENPP1 FAM181A ATP2C2 PHETA2 ARHGAP15 RIGI CALU TEX261 KLF6 TRANK1 FILIP1 KLHL13 S100B PTPRE MDFIC2 GNB2 PARM1 SPTLC3 GPX2 SPP1 FAM167A EEF1A2 ELOVL4 FBXO46 ANKRD29 COLEC12 PAEP LTC4S FOLR3 TNFRSF13B KCTD17 DNAJC12 ACTA2 NEFM NPR3 BEND7 LALBA FAM117B MT1A THBS1 COBLL1 TFF3 PRDM6 ARHGAP20 IL15 WDFY3 PDE10A LMBR1L PICALM PGR PDE4D TNFRSF9 TIFAB KLHDC7A SCMH1 FST SYDE2 GP2 RIMBP2 PTPN6 FAM180A GNAI1 PRKG2 FOLR2 RIPOR2 EHD3 AREG RPTOR SPRY1 KCNQ5 LARGE1 PDE7B PXDC1 FCRL3 EFCAB3 ANK2 CCNG1 HPCAL4 CYP26B1 CD200 INPP4B CLMN OSGIN2 HAS1 TLR10 SPATA19 GFRA1 GPAM MFAP5 EPO CSTF2T BATF2 CAMK2N1 FERMT2 HHLA2 BDH2 BCOR ESAM MKX HMMR LY86 FCRL1 TUBA1C ARC STT3B PLEKHH2 CSF3R MCTP1 CCR6 RNF144A CLDN5 KNOP1 GCAT FSD1L FCRLA GIGYF2 RHPN2 GPNMB SLC35E1 COL4A1 HSPH1 FABP4 SFT2D2 SMPD3 LRCOL1 CLK1 RAB3C LRP3 CCDC18 GZMA RABEP2 DNAAF4 SLC16A6 LRRC1 PLEKHA6 CFHR5 NYAP2 DOC2B SLC60A1 DNAJC6 KLHL4 SYT17 KATNIP TBC1D4 NPAS3 FBXL20 HDLBP IL17A MMP13 NBEA FCRL5 LYVE1 MKI67 TNFSF11 LECT2 BTLA FAM174B BTN1A1 CD48 BCL11A CHST2 FAM107B B3GALT5 LTBP2 HGF ODF1 ABHD11 SLAMF1 TIGIT EPGN CXCL5 ARHGEF16 BCL9L ST8SIA1 LRBA SAMD4B FAM184A DOCK5 CCN2 IL4I1 TP63 SPIC KANK1 IDO1 AFF3 NXPE2 SAMD9 ANO3 NFIX LGALS12 KLF9 PRLR SEMA3A BANK1 TCF4 FAT4 TENM1 ABCB11 PATJ FHIP1A CDH5 DDAH1 PCED1B ANGPTL8 CYSLTR1 ZNF514 LRATD1 WDR72 PROKR1 PKD2L1 ADAMTS15 PTK2B AHR IRX2 FAM174A SLC34A2 PHLDA1 CLEC16A CD79B PLIN2 IL36R E2F7 THBS4 OAT ART3 RADX RUNX1T1 HHIPL2 TMC5 RPS3 PRKN SETBP1 PDGFD ARHGEF10L
Column: 40104_2026_1500_MOESM4_ESM.xlsx-Pos_vs_Neg-Gene_id

Genes (85): ISCU ZC3H6 PRDM6 XG WDR7 FOXN3 RAB31 SLAMF6 PICALM ADAM19 CLDN20 SNX13 SMU1 ST3GAL3 CELSR2 PKIB NMI MTHFD1L CDIN1 FCGR3A ARHGAP24 ATRNL1 CELF2 PSD3 CSF3R MATCAP2 RUNX1 RGS9 PLEKHA8 SRI LRRN2 ARHGEF26 GATAD2A IL2RA DNAJC6 RAB20 PECAM1 TMCO2 DNAI2 SEMA3A RIPOR2 XYLT1 MAST3 AMFR HACD4 BTLA PDE4D DHX35 RALGPS2 CLEC16A ZNF292 MITF DLAT MX2 CCDC88C BCL11A PDE7B CD48 NLRC5 CASP6 RABEP2 ZC3HAV1L TBC1D14 DUSP23 ABTB3 TSPYL4 CDCA2 ACTA2 NPFF SLC16A6 PFDN1 BANK1 ZNF75D HTR1F SLC17A5 NUP42 ALPK2 F13A1 KCNK9 LDLRAD3 CYRIB PDZK1 EVA1A MYBPC2 PLA2G4B
Column: 40104_2026_1500_MOESM5_ESM.xlsx-Sa_vs_Neg-Gene_Name

Genes (60): NRG1 RPS6KA2 RIMBP2 SMPD3 PEAK1 BANK1 MX2 AMFR NRN1 EVA1A PDGFD AFF3 NYAP2 PDE10A ITGA1 MITF LRRN2 ARHGAP15 MYO9A CCDC88C F13A1 DNAJC6 MYBPC2 NBEA RABEP2 IFNK MACC1 DENND1B NDFIP1 ZNF75D EBF1 EPSTI1 DOC2B PDZK1 PSD3 RASGRP3 BTLA CHST7 BAHCC1 ARHGAP20 SCRT2 GADD45G DYRK1A TFEC SRC PDE7B MDC1 PLEKHA5 ARHGAP24 GATAD2A CDC16 CLEC16A SETBP1 USP20 FXYD5 ANKS1B CLDN1 PICALM UBB MAST3
Column: 40104_2026_1500_MOESM5_ESM.xlsx-P_vs_Neg-Gene_Name

Genes (163): RIPOR2 PLB1 CLEC7A NECTIN3 TYK2 MRPS11 ZNF800 PPP1R3B GPAT3 HAS2 TMEM54 JAK1 FCN1 CHMP3 SPATA13 CD82 SRI THAP6 ANKRD2 TLE3 TSSC4 ERGIC1 GAPVD1 CLDN1 PRR5L ACTA2 NFAM1 PIK3CD SOCS1 BIRC3 SMUG1 MCTP1 RGS9 RAB31 ITM2C SLC2A3 LYPD1 TREML2 SLC6A6 OGA XKR8 BLM BRD1 RAB35 HTR1F ETHE1 FCGR3A ADAM19 PLEKHA8 SEZ6 CDIN1 ISCU KCNJ16 CSF3R TUBA1A TMCO2 MACROH2A1 WDR73 TMEM268 NRG1 TTR ST3GAL1 CD48 IQSEC1 SNF8 FFAR3 METRNL RAB20 IL38 GTF2H3 KDM4B PARP12 SIK1 RUNX1 PXN TMSB4X NXPE3 SLC20A2 WDPCP ARHGAP30 MYO9A SYNPO PINK1 CBS DIAPH3 PICALM LITAF CDS2 SOBP XPO5 JAM2 FOS SUSD3 DUSP23 ATRNL1 STARD7 BAHCC1 SEC24C PFDN1 BACH2 MGMT CRISPLD2 KLK14 ISYNA1 MBP SQOR RAB3IL1 RHBDD2 EFNA1 HIPK3 SLC16A6 SCYL3 OSER1 VPS13D TBC1D8 ATP10B CYTH4 AP3M2 ERG CDH4 KCNK9 GOLGA5 TGFA SMARCA2 RAP1A LYST ZNF592 ADAMTSL4 RICTOR MRPL12 VPS54 STYX KCMF1 TOX RASSF5 SLAMF6 CELSR2 SH2D3C KIAA0513 TBC1D14 FGR DCBLD2 CNTD1 RASGRP3 STX6 UBB CDCA2 DNAJC6 AVIL CHST11 CUL7 CCDC88C NOTCH1 ZNF200 POU2F2 ZNF292 GPI MAD2L2 WWTR1 PAK4 DHX35 MAP2 PIP4K2B
Column: 40104_2026_1500_MOESM5_ESM.xlsx-Sa_vs_P-Gene_Name

Genes (62): PICALM GADD45G BCL11A IKZF3 KAZALD1 MTHFD1L PRDM6 PLEKHA5 MAST3 PDE10A NLRC5 MX2 CLEC16A PDGFD GATAD2A PKIB SETBP1 RGS9 EVA1A PLA2G4B RABEP2 ZNF75D PDE7B CD48 ARHGAP15 CHST7 RALGPS2 LRRN2 BANK1 BTLA DLAT PDE4D NMI ACTA2 ALKBH3 EPAS1 EBF1 IGF1 IL2RA EPSTI1 ADAM19 ATRNL1 F13A1 HDLBP PDZK1 MACC1 DOC2B RIPOR2 TSPYL4 BNIP1 AFF3 FHIP1A AMFR MYBPC2 PSD3 MITF TINAGL1 DYRK1A ITGA1 ARHGAP24 CSF3R PRR5L
Column: 40104_2026_1500_MOESM5_ESM.xlsx-Pos_vs_Neg-Gene_Name

Genes (330): PTK2B ARHGAP5 PICALM CLMN CYP27A1 SMARCA2 LARGE1 SELP BTLA MAP3K7 S1PR3 SLC2A3 COLEC12 EPO BCAR3 SCAF8 RNF144A TP63 AGPS RNF182 ENPP1 DDAH1 MTURN SHLD1 MUC13 MFSD6L KCNAB1 TGFBR1 GPI MX2 TMEM126A PHF11 SQOR GCSAM RRP8 IL15 PMCH ILDR1 SPMIP3 H1-0 KLRG2 ACTR2 PALM2AKAP2 VAV2 PGBD5 AP3S2 ST3GAL3 CLDN20 SPP1 MYCBP2 EEA1 HADH CALU ODF1 LARS1 GTF2A1 SFT2D2 SARAF CAMSAP3 RALGPS2 CDKN1C ST8SIA1 TSN SNX24 RAB21 NTAN1 RPTOR A4GALT E2F2 PPM1L BLM CDCA2 INSM1 PAPOLG PDGFD LPAR3 CD48 PKD2 LY86 SPOP VIPR1 TTC8 ALPK2 FOXK2 PARP12 TFEC CFAP161 ITGA1 SERPINI1 KLHL3 KIAA1549 CRYBA4 TNFRSF13B INTS12 CSGALNACT1 RIMBP2 MKX RORA CYP26B1 SUSD3 PRDM6 ART3 CELF6 HTR1F GXYLT2 LNP1 TOP2A SPMIP7 RABEP2 LRCOL1 RFX4 OGA TEX261 KCNK9 HYPK FAM180A CEP68 DOCK5 ARHGEF26 ADPRH CCDC186 GCAT ACTA2 RIF1 TSPAN12 SKIC3 TTC19 CD274 PHLDA1 AP3M2 TGFA SEL1L3 FGFR2 FAF1 LYST LGALS12 GFRA1 PDE4D OSBPL9 TNIK TTC28 MSH6 IL17F KLHL23 SLC35E1 RIPOR2 SNX13 DKK3 PTPRE AHRR KIRREL3 DNAJC12 DHX9 ALDH1A1 ALAS1 PRKN MAP7 BATF2 SLC2A1 CCDC18 EHD3 LRRN2 CACTIN CYSLTR1 SCFD2 INO80 MARCHF8 PROKR1 EML3 FAM117B LMTK2 SLC35C1 EWSR1 PDIA6 CREG1 KRT79 MCTP2 FABP4 EIF2AK3 SMPD3 FCRL5 MGAT3 CACNA1B BLK STT3B RFWD3 BUB1 ITPR2 LRRC1 ISCU RIOX1 OSGIN2 ABTB3 B3GALT5 SLC39A10 CLEC16A TFCP2L1 SNX14 P2RX5 SLC1A3 ABCB11 GPAM CELF4 F13A1 EBF4 RIGI PCNX1 MTDH CSF3R ARHGAP24 ST8SIA3 IQSEC2 STK26 PEX5L TBC1D16 UCMA RAB31 PLIN2 IKZF3 NPAS3 SYNPO PLEKHA6 PDE4C CLNK RALA MMP13 SEC22B PHTF1 SEMA3A HSPBAP1 CD101 GARIN1B FAP MAPK1IP1L PAFAH1B1 PSD3 PLAAT3 PSPH CCN2 FAM240A SESN1 SPIC BCL11A CHMP3 UVRAG GNG4 CHST2 SLC6A12 PARM1 CCNG1 MTHFD1L OR52B2 QTRT2 FCRLA CAMTA1 AHR AREG RAB20 INSIG2 WDR37 UNC5B ADGRG6 BANK1 PLXDC1 CFHR5 KLHL4 HERC3 BIRC3 SMC6 ADAM19 CATSPERB VOPP1 NDNF FOLR2 ZHX2 DCLK3 ZNF800 RADX FBXO8 DRC11 ZNF75D MDFIC2 CHST12 SLC16A6 OPHN1 PLEKHA8 MSR1 NAIP DHX33 TEK CELF2 FABP6 FUT9 RAB3C FYB1 GIN1 MLF1 HERC1 CAT LNPEP SCYL3 TNFSF11 LRGUK DGKH ZC3H6 MAPRE2 ABHD11 PRLR CRYZ TBC1D10A GSTM1 TOP3A CARMIL1 GYS1 PDGFA EBF1 CCNB2 IL18 POU2AF1 SOX5 KPNA2 KANK4 RGS9 SLAMF1 HGF FAM107B KLF9 CAMK1G PDE7B TRIM7
Column: 40104_2026_1500_MOESM6_ESM.xlsx-Sa__PCIT_output-Vari1

Genes (430): ZNF75D GAB2 FOLR2 PARVA RIF1 RALGPS2 PHTF1 PDE4C SIRPB1 FOXK2 GCNT3 FUT9 GSTM1 MAT2B EEA1 TFCP2L1 DNMT3A PTPRG GCM2 E2F2 CRYBA4 GCSAM CYP27A1 AKR1A1 OSGIN2 MAP7 ISCU COL23A1 CHCT1 CSF2 SPRY1 RABEP2 FCRL1 BATF2 ENDOV PCED1B NR1I3 MSR1 IL18 RRM2 SCGB1A1 AFF2 UCMA KLHL23 GIN1 ODF1 OSBPL9 SEMA3A UNC5B TEKT3 DHX33 RNF144A MTURN SCFD2 SLC2A3 BCL11A EHD3 SLC1A3 DNAAF4 RPTOR CCNG1 DHX35 PRDM6 SESN1 SLC16A6 RAB20 ARHGAP24 CDCA2 GYS1 MFSD6L IQSEC2 CLEC16A CELF2 SIK2 BCAR3 INO80 KCNK9 VOPP1 TMTC2 TOP3A LRRC1 SLC35E1 RRP8 SLA TIFAB NTAN1 PEX5L AIRIM SCN8A PSD3 SYNDIG1L SERPINI1 TOP2A TP63 KCTD17 RGS9 MTDH CACNA1B LRGUK ACVRL1 PRKN PLEKHA8 AREG GTF2A1 SCAF8 KLHL13 CCDC18 SEL1L3 MYCBP2 GFRA1 MAP3K7 SNX14 CCDC186 PDGFD KIAA1549 GSTM3 LY86 CFAP161 GARIN1B VIPR1 FAP FABP6 DPY19L3 PGBD5 KLF6 TUBA1A MDFIC2 RALA AP3S2 MCTP2 CD101 FGFR2 PPP1R3C ITGA1 PDE4D SCYL3 RADX ATP6V1B1 ZHX2 TNFAIP6 CHRNA6 GNAT3 SLC39A10 PAPOLG CAT ALAS1 DOC2B OGA EWSR1 CYSLTR1 INTS12 HHLA2 MKX GPNMB PYROXD2 BLK MGMT ADGRG6 H1-0 MRC1 CACTIN RFWD3 ADCY8 XKR8 TBC1D10A SYNPO FABP4 EBF1 ADAM19 SEC22B CEP68 IGSF3 SARAF SLC2A1 RNF182 OTUD1 NDNF SYT17 FAM107B TNFRSF13B CARMIL1 CENPC TRANK1 WDR37 SKIC3 NPAS3 MARCHF8 PIMREG ACTA2 PMCH F13A1 ARHGEF26 KLF9 ST8SIA3 RORA KANK4 DOCK5 TSNARE1 SEC31B XG FAF1 FAM184A CENPE SMPD3 TOX COQ8A ODC1 TMEM126A KREMEN1 MLF1 DIP2C INSM1 SLC28A3 SPTLC3 FFAR4 OR52B2 DHX9 CDON ZMAT1 LARS1 GCK POU2AF1 STT3B HERC1 WDR41 DAP3 BANK1 BUB1 PCNX1 UBC DRC11 UNC80 SH3BP5L LRRN2 EBF4 ILDR1 SDS TTC8 FAM117B RHOV FLVCR2 MAP4K1 CCN2 CHMP3 HDC CXCL16 HYPK CELF6 TRIM10 KIRREL3 RAB21 SPMIP3 PRR5L PHF11 TRIM7 HADH LMTK2 SFT2D2 CCNB3 CEBPD TTC19 SOX18 ADPRH ATP2A3 FABP3 COX17 SOX5 PARM1 INSIG2 ACTR2 MMP13 SNX13 MAMLD1 ZNF800 SMARCA2 ALPK2 RNF43 PSPH PAFAH1B1 AKAP6 FAM167A CAMK1G CXCL5 LRBA PDIA6 HACD4 KLHL4 FCRLA ALCAM FANCD2OS RIMBP2 CHST2 CDKN1C KRT77 SMARCC1 PLEKHA6 KANK1 KLRG2 TNFSF11 CELF4 CFHR5 NR4A2 SPOP MTHFD1L WDFY3 MGAT3 TFEC PALM2AKAP2 RASEF SLC16A7 CEP112 PLIN2 IKZF3 HSPBAP1 CYP26B1 HYOU1 ALDH1A1 TTC28 A4GALT LRRN3 PLAAT3 FCHO2 FFAR2 IQGAP3 TSPAN12 TUBA1B AADACL3 FAM174A PRDM9 RIPOR2 POLR2K KCNAB1 OPHN1 TRIP12 CCNB2 SLC25A25 PTK2B PHLDA1 CSF3R EML3 TGFA FOCAD B3GALT5 TSN CLNK DCLK3 MSH6 ART3 ZC3H6 KLHL33 LPIN1 KIF7 QTRT2 CRYZ P2RX5 HERC3 CACNB2 AIG1 S1PR3 FBXO8 TBC1D16 UVRAG LNP1 CD48 ARHGAP5 HGF RIOX1 VAV2 SLAMF1 PROKR1 SELP CREG1 ENPP1 AHR SAMD9 EIF2AK3 SNX24 CLMN GXYLT2 HTR1F RAB31 IL17F LYST KPNA2 AGPS PARP12 BTLA CATSPERB MPDZ TUBA1C CALU NAIP DTHD1 MUC13 BIRC3 PRDM1 RIGI FAM180A DNAJC12 MX2 SMC6 LRCOL1 PPM1L STK26 CLDN20 ABTB3 DGKH SHLD1 RFX4 KLHL3 SPMIP7 SQOR RAB3C ABCB11 IL36R BLM MAPK1IP1L PARD3B VWA5A GPAM PDE7B PICALM TGFBR1 L3MBTL3 CAMSAP3 IFNG AHRR CAMTA1 EBF3 CDH5
Column: 40104_2026_1500_MOESM6_ESM.xlsx-Neg_PCIT_output-Var1

Genes (239): SLC35E1 INPP4B FSD1L LVRN AQP9 B3GALT5 BCL11A TRIM63 GGT5 PDGFD BANK1 SCAF8 GSTM3 COBLL1 FAM180A RUNX1T1 GCK NXPE2 S1PR3 PDE10A COLEC12 RNF187 TIFAB CDH5 NDNF CD207 CFAP161 PRLR PDE2A EPGN BEND7 SCRT2 NPR3 KLHL13 CAT DMBX1 ZMAT1 LRRC36 CSN2 DTL LALBA MKI67 CYSLTR1 MTDH FGFBP1 CD74 KIF5C TERB2 ST18 STIM2 CHST7 RBP4 SETBP1 FCRLA LRRC1 SPRY2 ARL15 SPMIP7 PYROXD2 SEL1L3 EDNRB ANO3 MAP2 EFNA5 ALDH3B2 CRYBA4 ADCY8 SYT17 SPDYA IRX2 IKZF3 LGALS12 ACSL1 FAIM ART3 DMP1 ID4 TNFRSF13B BLK CHCHD7 CLEC4F BCOR ARHGAP20 TTC13 CNN2 RIMBP2 CYP2S1 KANK4 IL17A PAEP AXL CHSY3 ILDR1 E2F7 PLEKHH2 DNAJC6 ITGA1 MS4A1 SRC TMEM40 TEK BLM TRIM17 KCNN1 FCRL5 PDE7B KDR TOB1 TMEM186 NPAS3 PHETA2 ARHGEF2 RASEF ARHGAP24 PPP1R3C GRIP1 LY86 BDH2 BAHCC1 RGS18 CACNB2 PALM2AKAP2 SOX5 SLC12A8 RALGPS2 VAV2 MAST4 ASAP1 POU2AF1 RANBP10 STRA6 ST8SIA1 IL21 PREP CEBPA CELSR2 SLC9A5 EQTN MUC1 FCRL3 A4GALT SLC35C1 CSTF2 RAB3C ZNF608 NPHS2 BTLA PATL2 CAMK2N1 PLPP2 ANKS1B ADGRG6 EHD3 GADD45G ATP2C2 SLC52A3 EVA1A WNT11 TFEC GCAT GPAT3 GNB2 OSGIN2 MFSD6L SPRY1 CMSS1 SMCO1 TGFBI LRRN2 STX6 IL17F DMXL2 ANPEP SOX10 TCF4 SLC35G1 FBRS ZNF462 GIGYF2 CHST2 SMPD3 FILIP1 CBFA2T3 ANKRD29 CD79B CCNI CLDN5 SLC34A2 AFF3 NYAP2 LECT2 PARM1 GAD2 PLEKHA6 CLEC16A EBF1 ODF1 GARIN1B PRX ABHD5 STIM1 THBS1 ANKRD24 MDFIC2 CD274 PTPN6 ROR2 IFNK TDRD5 SH3BP5 CACTIN CFAP20 MSL3 PDE4C TLR10 FSTL4 P2RY6 RABEP2 PLEKHA5 DEPTOR PSD3 SPATA19 CLDN1 MAP1B SLC39A10 PICALM KLHDC7A STT3B DOCK5 THBS4 ATG3 PROKR1 LRBA KCNQ5 CACNA1I DGKZ BTN1A1 NFIX CLPP
Column: 40104_2026_1500_MOESM7_ESM.xlsx-P__PCIT_output-Var1

Genes (230): NEFM SLC52A3 GNB2 THBS4 ACADVL PDE4C MS4A1 EHD3 ITGA1 SLC12A8 SNX14 CRISP3 SH3BP5 NPAS3 CNN2 KLHL13 CSRP3 MAGI3 DOCK5 SRC ZNF18 A4GALT TLR10 CHSY3 ZNF518A SYNE1 PHETA2 IL21 KANK4 NBEA RUNX1T1 SLC35E1 DMBX1 CEBPA SYT17 FCRLA MCTP1 BBS12 PYROXD2 STX6 GIGYF2 B3GALT5 PDE2A KLHDC7A ZMAT1 POU2AF1 FAM180A MFSD6L DNAJC6 FBXO46 CACNB2 CAMK2N1 ANPEP EPGN ARHGEF10L SUCLA2 TTC13 SYDE2 TXN2 FBRS FAIM MKI67 PXDC1 BLK SPEF1 ARHGAP24 AXL KIF5C GNAI1 FGFBP1 CHST7 AXDND1 EFEMP2 ZNF800 RNF220 NDNF RALGPS2 PDGFD CLEC4F ST8SIA1 CD274 RABEP2 SEL1L3 MAP2 LRRC1 SPRY2 SLC35C1 COX5B RADX PROKR1 LALBA PREP CHST2 CTSB SOX5 BATF2 LEMD2 RGS18 STRA6 PLEKHH2 P2RY6 MTRES1 LECT2 PRLR FSTL4 LRP3 ARL15 KCNQ5 RANBP10 ARHGAP20 RIMBP2 HNRNPL BCL11A SPMIP7 CSN2 CBFA2T3 N4BP2L1 SPRY1 PLEKHA5 ILDR1 GCAT TNFRSF9 CRCP KLF8 PALM2AKAP2 PICALM STT3B IFNK BAHCC1 IRX2 STIM1 VAV2 SETBP1 CYP2U1 CD79B CLDN5 ANKRD29 ARHGAP15 LRIG2 GRIP1 EDNRB LMCD1 PLEKHA6 CRACDL INPP4B SH3RF3 BTAF1 EFNA5 TOB1 B9D1 GPAM GARIN1B TNFRSF13B PTHLH MDFIC2 PHLDA1 SCAF8 ASAP1 MSL3 BTLA DEPTOR FSD1L CILP ARL14EPL EQTN PAEP TDRD5 ROR2 CLDN8 RBP4 CMSS1 COBLL1 HHIPL2 E2F7 CFAP141 LGALS12 CYSLTR1 ODF1 EEA1 PLA2G4D FCRL3 TERB2 ST18 GAD2 BCOR ZNF608 ZNF462 TMEM150C NXPE2 PSD3 TMEM126A NYAP2 PATL2 SLC39A10 BANK1 TP63 ADAMTS15 EBF1 CDH5 TMEM186 S1PR3 ARHGEF2 TRIM63 TRIM17 TENM1 ZNF319 CD207 SAMSN1 DGKI COL3A1 NECTIN3 AFF3 BTN1A1 ANO3 TCF4 CAPN3 HMG20B KDR ADPRH ITGA7 ZMYM2 OSGIN2 ANKRD24 RPS14 LY86 CSTF2 FCRL5 DPYS DTL TMEM40
Column: 40104_2026_1500_MOESM7_ESM.xlsx-P__PCIT_output-Var2

Genes (362): KPNA3 GFRA1 CDO1 BCL11A MTDH TICAM2 DMP1 PDE7B SLC60A1 TP63 PLEKHA6 MAP2 PALM2AKAP2 SCRT2 ZNF462 RUNX1T1 BBS12 GCSAM PYROXD2 FHIP1A ATG3 POP7 DGKI NPR3 BANK1 SMCO1 DEPTOR RNF144A MCTP1 SPMIP7 HP ZNF518A FFAR4 MAP1B GGT5 EIF1B SYNE1 XAB2 SLC35G1 MMP13 SDC2 SETBP1 TPH2 ASS1 CHSY3 AHNAK2 DRC11 PDE10A BTLA GPR141 STRA6 CACNA1I ITIH2 NECTIN3 TRPC6 CD74 CFAP20 DZIP1 STIM1 NYAP2 LRRC36 PPP1R3C TMEM150C NFIX TMEM40 CAT RNF220 ART3 VAMP1 FAIM SLC52A3 SOX5 CLK1 PDGFD ADCY8 ZMAT1 ARC MTRES1 ST18 ARHGAP15 FSTL4 SMPD3 ARHGEF2 SLC12A8 MDFIC2 EQTN SPDYA TMEM186 IKZF3 E2F7 SLC9D1 AXL SPRY2 SNX14 PARM1 LNPEP NUDT7 PLEKHH2 KLF6 P2RY6 TDRD12 GUCA1B PTPN6 MUC1 LMCD1 CALHM6 EBF1 ANPEP RAB3C CLNK PLEKHA5 ASAP1 CACNB2 EPGN ADAMTS15 CD274 ADAMTS1 B9D1 KCNN1 INPP4B LRBA WNT11 PRR7 SERPINI1 ID4 CELSR2 BCOR PIWIL2 LRRN2 LRRC1 TOB1 TIFAB H1-0 AFF3 STIM2 VAV2 SIK2 PTHLH FSD1L CILP TERB2 CYSLTR1 GARIN1B FAM91A1 CAPN3 SOX10 SCAF8 NCLN PLIN2 RANBP10 PRX RBP4 CLEC16A KDR MST1R CLDN5 PICALM GAD2 ACSL1 RAB21 PLA2G4D KCNQ5 COBLL1 CBS CXCL5 CSTF2 BTN1A1 SYN1 ZMYM2 BATF2 SYT17 ZNF18 KRT79 KLF8 IQCB1 SMC2 CYP2S1 ANKRD24 AQP9 TNFSF11 VWA5A HNRNPL LEMD2 ANKS1B CD79B DTL CRCP SLC9A5 CATIP PSD3 HHIPL2 CNN2 ST8SIA1 GPAT3 PAEP GLUL ITGB1BP1 EFEMP2 ARHGAP24 TNFRSF13B DDAH1 ABHD5 EHD3 TGFBI KANK4 PGBD5 TXN2 MX2 EVA1A CLEC4F TMED4 CBFA2T3 GNG11 RAP1A CTSB BAHCC1 PREP SH3RF3 CRYBA4 RB1 SPEF1 ITGA1 LGALS12 TTC13 ILDR1 RABEP2 CLPP ODF1 C1QB SLC39A10 SEL1L3 CMSS1 CHST2 PARP1 RIOX1 ARHGAP20 EDNRB FAM180A BDH2 GPAM AP5S1 RPS14 IFNG PRLR HPN MKI67 DNAJC6 SLC34A2 BLM LY86 BLK IFNK TMEM134 IRX2 THBS4 BEND7 TENM1 COMMD1 CLDN1 FOLR3 SRC FCRLA RIMBP2 SPATA19 FCRL3 ZNF800 RADX GCK PKD2L1 LECT2 PLPP2 GAS6 CDH5 ARL14EPL SAMSN1 NBEA LALBA HMG20B PATL2 ADGRG6 LSS N4BP2L1 CD207 GNB2 NDNF DOCK5 HES2 AKAP7 TMEM41B CSN2 TNFRSF9 CLEC4E KLHL13 CHST7 KRT78 OSGIN2 DMXL2 RS1 MAGI3 F13A1 LVRN COX5B TFEC MAST4 KLHDC7A TFF3 HDC TOP3A DCBLD2 ROR2 SLC35E1 FBRS STT3B TLR10 CHCHD7 RNF187 P2RX5 CYP2U1 POU2AF1 MSL3 PCDH8 MYO16 GP2 DMBX1 PHETA2 MS4A1 CFAP161 ATP2A3 NPAS3 SLC40A1 MFSD6L RALGPS2 SPTLC3 FBXO46 PDE4C ZNF608 CAPN6 ATP2C2 IL21 CLMN DNAJC12 ANO3 CEBPA TCF4 BTAF1 CDC16 TINAGL1 TMC5 DNAH1 KCTD17 ELMO2 STX6 LMBR1L LRIG2 KIF5C GSTM3 RRAD SUCLA2 MT1A FILIP1 CAMTA1 SDR42E2
Column: 40104_2026_1500_MOESM7_ESM.xlsx-Neg_PCIT_output-Var1

Genes (333): IFNK COX5B NBEA BTAF1 TICAM2 CLDN5 CAMTA1 PDE7B EFEMP2 N4BP2L1 PATL2 CACNB2 LRP3 DNAJC6 BTLA SOX10 DOCK5 NUDT7 SOX5 FCRLA MX2 DCBLD2 PDE4C BTN1A1 ARHGEF2 IRX2 PDPN SPTLC3 MUC1 KPNA3 RAB21 PAEP VAV2 HNRNPL SLC39A10 MAST4 PLEKHH2 ILDR1 BCOR COBLL1 TNFRSF13B FSTL4 DDAH1 GAS6 FHIP1A KCNQ5 FCRL3 ZNF18 CEBPA ESAM RNF187 MDFIC2 AOC1 GPR141 ITGB1BP1 EDNRB SPRY2 NEFM SNX14 GAD2 CDO1 P2RY6 RAB3C RANBP10 DRC11 KANK4 GRIP1 LSS TXN2 GGT5 ZMAT1 ADCY8 TMEM134 BAHCC1 RB1 COMMD1 SMPD3 H1-0 ODF1 GLUL CRISP3 DMBX1 ELMO2 BEND7 SMCO1 PXDC1 RPS14 CSTF2 SPINT2 PLEKHA6 CLEC16A KCNN1 MKI67 CLEC4F TOP3A LRIG2 TGFBI GCSAM PHETA2 PDE10A ID4 CYP2U1 HES2 LRRC1 TPH2 CLDN8 PLPP2 TDRD12 PRLR SETBP1 STX6 PTHLH TP63 MAP2 EPGN LMBR1L LGALS12 F13A1 SLC35E1 STT3B PDGFD FAM91A1 B9D1 RAPGEF6 TINAGL1 RIMBP2 PKD2L1 BLK DMXL2 LY86 EBF1 BDH2 RNF144A PLA2G5 EQTN ZNF800 STIM1 PPP1R3C EVA1A SH3RF3 CD79B TOB1 LRBA ASAP1 PHLDA1 PSD3 RBP4 PDE2A COG2 TRPC6 HHIPL2 ANKRD24 RALGPS2 NPR3 RADX RIOX1 SLC60A1 NFIX GP2 SDC2 TMEM40 ROR2 FAIM KIF5C SLC12A8 SPMIP7 SAMSN1 SRC TMEM41B KRT79 ABHD5 CHST2 GUCA1B PYROXD2 HPN NIBAN3 ZMYM2 NPAS3 IKZF3 TFEC AHNAK2 CDC16 SYN1 FILIP1 NECTIN3 INPP4B BANK1 GCK CLMN KLHL13 SUCLA2 ZNF518A EFCAB3 EHD3 BBS12 RASEF HP ZNF462 SCAF8 ARL14EPL CLPP FFAR4 S1PR3 CRYBA4 OSGIN2 SLC9A5 SYNE1 ADAMTS1 SERPINI1 LRRC36 LALBA PARP1 FOLR3 TNFRSF9 MFSD6L MSL3 AKAP7 CD207 C1QB FSD1L ARHGAP24 CILP CHST7 KCTD17 CDH5 ARL15 CALM1 GIGYF2 DEPTOR KLHDC7A IQCB1 CTSB KLF8 MAP1B CSN2 CRCP ASS1 MST1R ADAMTS15 BCL11A SLC40A1 TTC13 TRIM63 KLF6 CLNK E2F7 FAM180A TENM1 PLEKHA5 TLR10 ARHGAP20 BATF2 CNN2 SPRY1 CD274 ST8SIA1 ARHGAP15 TMEM150C RRAD CBS HMG20B AP5S1 EEA1 ITGA1 SMC2 ARC SERPINE3 CMSS1 AFF3 GNAI1 STIM2 RUNX1T1 ATP2A3 CHSY3 RNF220 MTRES1 SPDYA NYAP2 CD74 MCTP1 LEMD2 PIWIL2 GNG11 PICALM ITIH2 TDRD5 DTL ZNF319 RS1 ABTB1 PLIN2 ARHGEF10L CYSLTR1 WNT11 GCAT IFNG TERB2 HDC SPEF1 ANPEP CSRP3 AXL ZNF608 AQP9 NDNF CBFA2T3 ANO3 ST18 BLM S100B MS4A1 LECT2 DGKI POU2AF1 PGBD5 SLC52A3 SYDE2 FBXO46 VWA5A DZIP1 CLEC4E PREP TMED4 CAPN3 PTPN6 MUC13 POP7 SDR42E2 GPAT3 DGKZ CFAP20 CCNI GARIN1B
Column: 40104_2026_1500_MOESM7_ESM.xlsx-Neg_PCIT_output-Var2

Genes (268): LRRC1 BANK1 TP63 FAM180A HMG20B VAV2 MKI67 SYDE2 EEA1 GNAI1 PATL2 SYNE1 ZNF462 S1PR3 PARM1 ZNF518A MAP2 GNB2 B9D1 AQP9 IRX2 CLDN1 KANK4 RAB3C ALDH3B2 PREP MAP1B TMEM126A MCTP1 NPR3 OSGIN2 TNFRSF13B POU2AF1 PLEKHA6 NPHS2 ATG3 ATP2C2 MDFIC2 DMXL2 BBS12 ADPRH MTRES1 B3GALT5 CTSB DMP1 ITGA1 FCRL5 GAD2 SCRT2 NDNF FSTL4 EFNA5 AFF3 ZMAT1 LRP3 FSD1L ANKRD29 NBEA CNN2 STIM1 TIFAB CD79B BAHCC1 SMPD3 GSTM3 BTN1A1 LRRC36 CHST7 INPP4B FBRS KCNQ5 ILDR1 SRC SEL1L3 CAMK2N1 HNRNPL CYP2S1 PHETA2 CAPN3 EBF1 PYROXD2 ANKS1B TRIM17 AXDND1 CLEC4F TENM1 CLDN5 COX5B MFSD6L ABHD5 STRA6 NPAS3 EDNRB TLR10 ARHGEF10L ID4 ST8SIA1 FAIM SCAF8 EVA1A LALBA PRLR GCK IL21 STX6 CD74 CD274 RASEF ARL15 ART3 P2RY6 PXDC1 DNAJC6 SETBP1 GRIP1 FCRL3 PTHLH ODF1 DGKI MS4A1 PDGFD PTPN6 SLC34A2 SPRY1 HHIPL2 BLM SLC9A5 RALGPS2 TMEM40 CACTIN ZNF800 LMCD1 PSD3 BEND7 LRBA LRIG2 GIGYF2 CEBPA BLK CHCHD7 ADAMTS15 RADX RUNX1T1 ANKRD24 DMBX1 SH3BP5 RGS18 SPEF1 CACNA1I CHSY3 BCOR TDRD5 CRYBA4 SLC35C1 PDE7B KLHL13 DTL IFNK SOX5 CYP2U1 AXL PDE2A FILIP1 DEPTOR N4BP2L1 RANBP10 LY86 ARHGAP24 CD207 LECT2 E2F7 STIM2 IKZF3 CSN2 TOB1 BCL11A THBS1 SPRY2 LGALS12 CDH5 EQTN PDE10A SPDYA CSTF2 FGFBP1 ASAP1 SNX14 SOX10 RBP4 A4GALT GARIN1B PDE4C TNFRSF9 TGFBI KDR SPMIP7 KLHDC7A CCNI SLC12A8 RIMBP2 ARHGAP15 CSRP3 THBS4 CBFA2T3 CRCP STT3B SUCLA2 NXPE2 ZMYM2 GPAT3 PLEKHH2 FCRLA DOCK5 TERB2 GPAM CAT ZNF18 KIF5C CLDN8 ACSL1 MUC1 FBXO46 TXN2 SLC35E1 TMEM186 CHST2 LEMD2 BATF2 PROKR1 TCF4 WNT11 SLC52A3 NYAP2 PAEP CRISP3 COLEC12 TTC13 BDH2 COBLL1 ST18 BTLA MAST4 ZNF608 ARHGEF2 NECTIN3 CYSLTR1 SLC35G1 TEK EPGN PICALM TFEC GCAT CMSS1 LRRN2 EHD3 CFAP161 COL3A1 ROR2 TRIM63 CACNB2 BTAF1 PALM2AKAP2 ARHGAP20 PLEKHA5 SYT17 RABEP2 ANO3 SLC39A10
Column: 40104_2026_1500_MOESM7_ESM.xlsx-P__Network_Statitics-name

Genes (398): PDGFD SAMSN1 ZNF319 HMG20B MAP1B TP63 PGBD5 LY86 TRPC6 GIGYF2 GLUL CBFA2T3 DRC11 GNB2 FOLR3 ESAM SDR42E2 TFF3 TLR10 CXCL5 CDO1 MX2 CYP2S1 ATP2C2 NDNF HDC ABTB1 XAB2 ABHD5 RNF220 EQTN TDRD12 TMEM150C SLC35G1 GSTM3 PTHLH PLEKHA5 SUCLA2 RBP4 CHST2 COMMD1 SIK2 EPGN LNPEP ROR2 BLK FBRS EVA1A CRCP GNAI1 PCDH8 COG2 TTC13 IFNK NFIX PLIN2 GARIN1B TRIM63 CDH5 LRRC1 ITIH2 PDE4C TDRD5 RABEP2 GUCA1B MTDH LEMD2 LRRN2 BCL11A ASS1 ZMAT1 SOX10 RIOX1 CLMN PAEP FHIP1A ID4 SETBP1 FFAR4 SMCO1 CRYBA4 PHLDA1 DDAH1 HES2 F13A1 CHSY3 DMP1 KCNQ5 SPEF1 PLEKHH2 MFSD6L TNFRSF9 TXN2 PPP1R3C IRX2 PLPP2 RAPGEF6 HP TCF4 CELSR2 SPTLC3 IFNG CYP2U1 EFCAB3 POP7 DGKI SH3RF3 GPR141 CBS CSRP3 MTRES1 SYNE1 LRIG2 LALBA AQP9 BBS12 PLA2G5 ZNF462 LMBR1L RB1 CAPN6 KLHDC7A FSD1L SERPINE3 MT1A NBEA THBS4 COBLL1 ADCY8 SLC9A5 ITGB1BP1 TMEM40 CD74 ARL15 PDE10A EFEMP2 SYN1 ATG3 RGS21 TNFRSF13B BLM PKD2L1 ARL14EPL MCTP1 MAGI3 FCRLA POU2AF1 CHST7 CAT STT3B RNF187 MDFIC2 KLF6 OSGIN2 AOC1 COX5B PDE2A PDPN TPH2 CALM1 C1QB RADX E2F7 AXL CEBPA BTAF1 MMP13 GRIP1 GCK NIBAN3 SPRY1 EHD3 P2RX5 SERPINI1 AHNAK2 PSD3 ELMO2 WNT11 FBXO46 ANPEP PLEKHA6 SPATA19 NCLN S1PR3 ARHGAP15 MS4A1 DNAJC6 SPDYA DEPTOR KLHL13 CACNB2 STX6 KANK4 MST1R TGFBI ARC CLDN8 CNN2 TIFAB GP2 RPS14 STIM1 GCAT PRX LMCD1 KRT79 TMEM134 GPAT3 CLEC4F ADAMTS15 CSN2 SOX5 SMC2 VAV2 ZNF518A SPMIP7 TNFSF11 ARHGEF2 KRT78 SPRY2 KIF5C STRA6 ACSL1 PATL2 RS1 BCOR SLC35E1 N4BP2L1 FSTL4 PIWIL2 LSS CAMTA1 EDNRB TMC5 KDR VWA5A EEA1 CLDN1 NPAS3 SYT17 ARHGAP24 INPP4B PALM2AKAP2 SLC39A10 DMBX1 TENM1 LRRC36 ZNF18 MSL3 TOP3A GCSAM MAST4 NECTIN3 PDE7B RAB21 BDH2 AFF3 CMSS1 IL21 TERB2 CRISP3 GFRA1 CTSB NPR3 FILIP1 TOB1 ZNF800 STIM2 SLC34A2 CFAP161 BTN1A1 CD207 H1-0 PTPN6 NYAP2 ANKS1B MUC1 SDC2 ADGRG6 GAS6 SYDE2 ATP2A3 DOCK5 RANBP10 SPINT2 DMXL2 CLDN5 CLNK PHETA2 HNRNPL CLK1 IQCB1 DCBLD2 FAM91A1 P2RY6 BTLA CLPP TICAM2 TMED4 FAM180A RASEF RRAD DTL SRC SLC52A3 KLF8 NUDT7 CLEC4E NEFM AP5S1 BAHCC1 PLA2G4D SLC12A8 MKI67 RUNX1T1 LECT2 TMEM186 CD79B EBF1 ST18 B9D1 RALGPS2 PRR7 MYO16 CAPN3 TFEC SEL1L3 TMEM41B CSTF2 MUC13 CHCHD7 CFAP20 S100B DNAJC12 LRBA IKZF3 LVRN FCRL3 RAP1A RNF144A PYROXD2 KCTD17 ART3 ADAMTS1 DGKZ CYSLTR1 CLEC16A GAD2 CCNI ST8SIA1 KCNN1 BATF2 PICALM TINAGL1 LGALS12 BEND7 EIF1B CATIP RAB3C PARM1 SCRT2 ILDR1 PARP1 CDC16 ZNF608 SCAF8 DNAH1 GPAM SNX14 ASAP1 ANKRD24 VAMP1 KPNA3 GGT5 PRLR SMPD3 SLC9D1 GNG11 CD274 SLC40A1 PREP BANK1 ZMYM2 DZIP1 ANO3 MAP2 RIMBP2 HPN SLC60A1 AKAP7 ODF1 ITGA1 ARHGAP20 LRP3 FAIM PXDC1 HHIPL2 CILP
Column: 40104_2026_1500_MOESM7_ESM.xlsx-Neg_Network_Statistics-name

Paper: PMC13628968 (part 1 of 2)
